Paper: PMC13323086
Gene lists read by software from the paper's tables and supplementary files (Rummagene). Names were converted to human gene symbols, whatever the organism studied; row order is not kept.

Column: 41375_2026_2977_MOESM4_ESM.xlsx-ChIP_annotated-ATAD3A
Genes (1992): AACS, AASS, ABCA13, ABCA5, ABCB10, ABCB8, ABCC9, ABCD4, ABHD17B, ABHD18, ABLIM3, ABRACL, ABT1, ABTB2, ACAA1, ACADL, ACADM, ACAP2, ACAT1, ACBD4, ACBD5, ACER2, ACP6, ACTB, ACTN2, ACTR2, ACYP2, ADAM10, ADAM22, ADAMTS3, ADAMTS4, ADAMTS6, ADAMTS9, ADAP2, ADCK2, ADD2, ADGRA1, ADGRE1, ADGRG6, ADHFE1, ADK, ADRA1B, ADRA2A, AFG1L, AGAP2, AGBL3, AGO3, AGPS, AHSA1, AIG1, AK5, AKAP7, AKIRIN1, AKR1A1, AKT3, ALCAM, ALDH3A2, ALG6, ALKAL1, ALKBH5, ALKBH8, ALX1, AMBRA1, AMD1, AMFR, AMOT, AMPH, ANGEL2, ANK2, ANKIB1, ANKRD13C, ANKRD18B, ANKRD28, ANKRD46, ANKUB1, ANLN, ANO10, ANO4, ANO8, ANTXR1, ANXA4, ANXA6, AOPEP, AP1G2, AP1S2, AP2S1, AP3D1, AP4B1, AP5M1, APLP2, APMAP, APOBEC3D, APOLD1, APPL1, APRT, AQP4, ARAP3, ARHGAP10, ARHGAP20, ARHGAP21, ARHGAP33, ARHGEF17, ARHGEF40, ARID4B, ARID5B, ARIH1, ARK2N, ARL1, ARL13B, ARL17A, ARL3, ARL4C, ARL5A, ARL5B, ARL6, ARL8B, ARMH3, ARPC5L, ARPIN, ARRB2, ARRDC4, ARSJ, ART5, ASAH2B, ASB7, ASNS, ASPM, ATAD2B, ATG12, ATG4A, ATOSB, ATP10D, ATP13A1, ATP1A3, ATP2B1, ATP5F1A, ATP6AP1, ATP6V1C2, ATP7B, ATP8B2, ATR, ATRAID, ATXN1, ATXN3, AUTS2, AVL9, AZI2, B3GALNT2, B3GAT2, BACH2, BAG3, BAIAP2L1, BARD1, BARX2, BATF3, BAZ1A, BAZ1B, BAZ2A, BBC3, BBS7, BBX, BCAS4, BCAT2, BCL11A, BCL2L11, BCL2L2-PABPN1, BCL3, BCL6, BCL9, BCL9L, BCOR, BHLHE40, BIK, BIN1, BLOC1S2, BMP7, BMPER, BMPR1B, BMPR2, BOC, BOLA2B, BPGM, BPHL, BPIFB4, BRAF, BRAT1, BRCA1, BRIX1, BRK1, BSDC1, BSND, BTBD19, BTRC, BUB3, C11orf58, C17orf58, C19orf12, C1orf56, C2orf42, C4orf33, C4orf36, C4orf51, CA11, CA14, CA2, CAAP1, CABCOCO1, CACHD1, CACNA1C, CACNA1E, CACNB2, CACNB3, CADPS2, CAMK2D, CAMK4, CAMSAP2, CAPN2, CAPNS1, CAPZA1, CARF, CASK, CASP7, CASTOR1, CASTOR2, CBLB, CBLN3, CBX6, CBX8, CBY3, CCDC102B, CCDC120, CCDC126, CCDC14, CCDC170, CCDC171, CCDC177, CCDC178, CCDC191, CCDC8, CCND1, CCND2, CCND3, CCNG2, CCNJ, CCP110, CCSAP, CCSER1, CCT7, CD300LB, CD4, CD46, CD59, CD70, CDC14A, CDC23, CDC25B, CDC27, CDC37, CDC40, CDC42BPA, CDC42EP4, CDC73, CDH2, CDHR2, CDK18, CDK2AP2, CDKL2, CDKN2B, CDR2L, CDS1, CDS2, CDX1, CDX2, CELSR1, CEP170, CEP350, CEP85L, CEP97, CERK, CERT1, CFAP52, CFHR3, CFLAR, CHCT1, CHD4, CHD9, CHIT1, CHMP4C, CHN2, CHPT1, CHRAC1, CHST11, CIAO2B, CILK1, CKB, CLCF1, CLCN3, CLCN5, CLN5, CLPX, CLTA, CLTCL1, CLVS2, CMSS1, CMTM6, CMTR1, CNKSR3, CNN2, CNN3, CNOT10, CNPY1, CNPY3, CNRIP1, CNST, CNTLN, CNTN1, CNTRL, COBL, COG2, COL19A1, COL25A1, COL4A3, COL6A1, COL9A3, COMMD2, COMMD3-BMI1, COMMD6, COMT, COQ8B, CORO1A, COTL1, COX20, COXFA4L2, CPLX2, CPN2, CPVL, CRB3, CREB3L2, CREB3L4, CREBL2, CREBRF, CRELD1, CRIP1, CRIP3, CRLF3, CRMP1, CRTC1, CRTC3, CRYZ, CRYZL1, CSGALNACT2, CSNK1A1, CSNK1D, CSRP2, CTBP2, CTIF, CTNNAL1, CTPS1, CTR9, CTSC, CTTNBP2NL, CTXND1, CUL4B, CXCR3, CXCR4, CXXC4, CYB561A3, CYB5R5, CYP1A1, CYP20A1, CYP4X1, DAAM1, DAB1, DACH1, DAPK1, DARS2, DBF4B, DCAF1, DCAF4, DCDC2, DCLK2, DCLRE1A, DCP2, DCTN1, DCUN1D5, DDA1, DDIAS, DDIT4, DDX17, DDX20, DDX50, DDX59, DDX60, DENND2C, DENND4A, DENND4C, DENND5A, DEPTOR, DERA, DERL1, DESI1, DESI2, DGKE, DHRS7, DHRS7B, DHX29, DHX30, DHX36, DHX57, DIPK1B, DIPK2A, DIRAS2, DISC1, DKKL1, DLG2, DLX1, DLX2, DLX5, DMXL2, DNAH10, DNAH14, DNAI4, DNAJB12, DNAJB2, DNAJC6, DNM3, DOC2A, DOCK1, DOCK3, DOCK8, DOP1B, DPH3, DPH7, DPP7, DPY19L1, DPYSL5, DR1, DRAM1, DRC8, DRD1, DSC2, DSC3, DSN1, DSPP, DSTN, DTNA, DTNBP1, DUSP1, DUSP10, DUSP12, DUSP16, DUSP19, DUSP5, DVL3, DYM, DYNC1H1, DYNC1LI1, DYNLT2B, DYRK2, DZIP1, EAF2, EBI3, ECHDC1, ECPAS, ECT2, EDA, EDARADD, EEIG2, EFCAB7, EFHC1, EFNA1, EFNA3, EFNB2, EFR3A, EGR1, EIF1B, EIF2AK3, EIF4EBP1, EIF4ENIF1, EIF5B, ELAPOR1, ELF1, ELF2, ELF4, ELMO1, ELMOD1, ELOVL4, ELOVL5, ELOVL6, ELOVL7, ELSPBP1, EMC9, EML6, EMX2, EN1, ENAH, ENC1, ENOPH1, ENOX1, ENSA, ENTPD7, EPAS1, EPB41, EPB41L2, EPB41L3, EPB41L4A, EPC2, EPHA3, EPHA6, EPN1, EPN2, EPRS1, EPSTI1, ERAP1, ERFL, ERG28, ERICH5, ERLEC1, ERO1A, ERO1B, ESCO1, ESD, ESS2, ESYT1, ETFB, ETFDH, ETHE1, ETNK1, ETV3, ETV6, EVI5, EXOC2, EXPH5, EYA4, EZH2, F8, FAF2, FAIM, FAM120AOS, FAM161A, FAM171B, FAM216A, FAM8A1, FAR1, FAS, FASTKD1, FAXC, FBXL14, FBXL19, FBXL3, FBXL8, FBXO10, FBXO11, FBXO28, FBXO30, FBXO36, FBXO4, FBXO8, FBXW7, FCHO2, FCHSD2, FDPS, FEM1C, FER, FER1L5, FFAR2, FGD1, FGD4, FGF3, FGFBP3, FGGY, FIBCD1, FITM2, FKBP10, FKBP5, FLAD1, FLNB, FLVCR1, FLYWCH1, FMC1-LUC7L2, FNBP1L, FNDC10, FNDC3B, FOS, FOXB2, FOXD3, FOXF1, FOXF2, FOXI3, FOXJ2, FOXJ3, FOXN2, FOXO3, FOXP2, FREM2, FRMD1, FRMD5, FRY, FSCN1, FSCN2, FSTL1, FUOM, FUT4, FXYD6-FXYD2, FYN, FZD2, G0S2, GABARAP, GABPB2, GABRR3, GADD45B, GALNT2, GALNTL6, GAN, GAR1, GAREM1, GAS1, GAS2L3, GATA2, GATAD2B, GBX1, GCGR, GCLM, GDAP2, GDE1, GDF15, GDF6, GDPD1, GGT7, GGTA1, GIPC2, GIT2, GLCE, GLI1, GLI3, GLMN, GLRA3, GLRB, GMDS, GNA12, GNAZ, GNG12, GP1BB, GPATCH1, GPBP1, GPC4, GPD2, GPR101, GPR108, GPR137, GPR137B, GPR148, GPR149, GPR155, GPR180, GPR37, GPR63, GPR84, GPRIN3, GPX3, GPX5, GREB1L, GREM2, GRID1, GRID2, GRIK2, GRK4, GRK5, GRM8, GSE1, GSG1, GSR, GTF3C3, GTPBP3, GTPBP6, GTPBP8, GUCY1B1, GXYLT1, GYG2, H1-0, H2AC13, H2AC15, H2AC25, H2BC11, H2BC12, H2BC13, H2BC17, H2BC26, H2BC4, H2BC5, H3C15, H4C11, H4C14, H4C15, HACD3, HADHA, HAPLN1, HARS2, HASPIN, HCFC2, HDDC2, HEATR1, HEATR6, HEBP1, HECTD2, HEG1, HELZ, HELZ2, HERC4, HERC6, HES7, HEY1, HEY2, HEYL, HHAT, HHIP, HIBCH, HIC2, HIGD2A, HINFP, HIVEP1, HIVEP2, HLA-B, HLF, HMBOX1, HMCN1, HMGB1, HMGCLL1, HMGCS1, HMGN4, HMOX2, HNRNPLL, HOOK1, HOXB13, HOXB2, HOXB3, HOXB8, HOXB9, HOXC5, HOXD3, HOXD4, HOXD8, HPCAL1, HRC, HRK, HROB, HS3ST3A1, HS3ST3B1, HS6ST2, HS6ST3, HSD17B10, HSD17B7, HSP90AA1, HSP90AB1, HSPA13, HSPA6, HSPA9, HYCC1, IBA57, ICA1L, ID2, IDI1, IFIT5, IFNAR1, IFNAR2, IFNGR1, IFT27, IFT57, IGDCC3, IGF2BP1, IGF2BP3, IGSF22, IGSF3, IGSF9, IGSF9B, IKBKB, IKZF2, IL11RA, IL15, IL3RA, ILDR2, ILRUN, INIP, INKA1, INO80D, INO80E, INPP1, INPP5D, INSC, INSIG1, INSL3, INSM2, INTS5, INTU, IQGAP1, IQUB, IRAK1BP1, IRAK2, IRF2BP2, IRS1, IRX3, IRX5, IRX6, ISCA2, ISL1, ISL2, ISOC1, ISOC2, ITGA3, ITGAV, ITGB1BP1, ITGB3BP, ITPR2, ITPRID2, ITSN1, JADE2, JAM2, JAM3, JMJD4, JMY, JOSD1, JPH3, JUN, JUP, KASH5, KAT2B, KAT6A, KAT6B, KAZALD1, KBTBD2, KBTBD3, KBTBD6, KBTBD8, KCNB2, KCNC4, KCNH2, KCNH8, KCNJ5, KCNJ9, KCNK13, KCNT2, KCTD12, KCTD2, KCTD3, KDM4C, KDM6A, KDM6B, KDM7A, KHDRBS1, KIAA0040, KIAA0930, KIAA1328, KIAA1586, KIF11, KIF3A, KIFAP3, KIRREL2, KITLG, KLF10, KLF12, KLF5, KLF9, KLHDC1, KLHL11, KLHL14, KLHL15, KLHL18, KLHL20, KLHL26, KLHL32, KLK4, KMT5A, KMT5B, KMT5C, KPNA5, KRIT1, KSR2, LACTB, LAMA4, LANCL2, LAPTM4A, LARP6, LBR, LCORL, LDB1, LDLR, LEF1, LEKR1, LEMD2, LETM2, LGALS1, LHFPL6, LHX9, LIMK2, LIN28B, LIN54, LIN9, LINGO1, LMBR1, LMBRD2, LMO4, LOC102724197, LOC441239, LONP2, LOX, LOXL3, LPAR3, LPCAT3, LRBA, LRCH3, LRFN3, LRIF1, LRIG2, LRP10, LRP12, LRP1B, LRP2, LRP8, LRRC1, LRRC28, LRRC40, LRRC57, LRRC63, LRRC7, LRRC74BNL, LRSAM1, LSM3, LSM4, LSM6, LSM7, LTA4H, LURAP1L, LYPD1, MAB21L1, MACROH2A2, MADD, MAFB, MAGI2, MAN1A1, MAN1A2, MAN2A1, MAP1B, MAP1LC3B, MAP2, MAP2K5, MAP3K12, MAP3K13, MAP3K21, MAP3K5, MAP4, MAP7D1, MAP7D3, MAPK8IP3, MARCHF3, MARCHF5, MARK1, MARS2, MAST4, MBD4, MBD5, MCC, MCL1, MCM7, MCOLN3, MCTP1, MCUB, MDH1, MDM4, ME1, MED12L, MED13, MED13L, MED23, MEGF8, MEIG1, MEIS3, METAP1, METTL17, METTL18, MEX3B, MFGE8, MFSD2A, MGAT5, MGST3, MICAL1, MICALL2, MICOS13, MID2, MINDY3, MINPP1, MIPOL1, MITF, MIX23, MKI67, MKKS, MKLN1, MKNK2, MKRN1, MLF2, MLLT10, MMD, MME, MMS19, MOB1A, MOB1B, MOB3B, MON1A, MON2, MORN4, MOSPD1, MPC1, MPC2, MPHOSPH8, MPP3, MPPED2, MPZ, MPZL1, MRFAP1L1, MRPL38, MRPL9, MRPS27, MRTFA, MSANTD2, MSRB2, MSX1, MT1F, MT2A, MTCH2, MTCL3, MTDH, MTHFD1L, MTMR2, MTNAP1, MTPN, MUTYH, MXD4, MXI1, MYB, MYBPC3, MYC, MYCBP2, MYH9, MYL11, MYL3, MYL6, MYL6B, MYNN, MYO9A, MYSM1, NAA15, NABP2, NAP1L1, NARS2, NBEA, NBPF1, NBPF11, NBPF14, NBPF15, NBPF19, NBPF3, NBPF9, NBR1, NCOA1, NCOA2, NCOA5, NCOA7, NCOR2, NCR3LG1, NDFIP2, NDNF, NDUFAF4, NDUFB3, NECAP1, NECTIN2, NEDD4, NEK4, NEK7, NEO1, NF1, NF2, NFATC2, NFATC4, NFKB1, NFKB2, NFKBIA, NFKBIZ, NHLH2, NIBAN1, NID1, NID2, NINJ1, NIPSNAP3A, NKAP, NKX1-1, NKX1-2, NKX3-2, NKX6-1, NLGN1, NLGN2, NME7, NMU, NOL11, NOL3, NOL4, NOL4L, NOL7, NOL8, NOP14, NOS2, NOTCH2, NOVA1, NPEPPS, NPTN, NPY5R, NQO2, NR2C1, NR2F6, NR3C2, NRG2, NRN1, NSUN6, NT5DC3, NTNG1, NTPCR, NUDT16, NUDT6, NUDT7, NUP205, NUP43, NUP62CL, NUTM2A, NWD1, NXNL2, NXPE2, NXPE3, OAT, OBI1, ODAD4, OGA, OGFOD1, OGFR, OGFRL1, OLA1, OR2V2, ORC1, ORC2, ORM1, OSBPL1A, OSBPL5, OSBPL6, OSGIN1, OSGIN2, OSR2, OSTF1, OTOS, OXCT1, P2RX4, P4HA1, PAAF1, PABIR3, PABPC4L, PAIP2, PAIP2B, PALM2AKAP2, PAMR1, PAN3, PAQR3, PAQR8, PARP1, PARP8, PATJ, PAX6, PAX8, PBX1, PBX3, PCDH10, PCDH17, PCDH9, PCED1B, PCGF1, PCGF5, PCLO, PCNX1, PCOLCE2, PCSK5, PCTP, PDAP1, PDCD2, PDCD4, PDCD6IP, PDCL, PDE1B, PDGFC, PDGFRA, PDHB, PDLIM1, PDSS2, PDZD2, PDZD8, PEX2, PGA5, PGAM1, PGAP1, PGD, PGGT1B, PGPEP1, PGRMC2, PGS1, PHAX, PHF14, PHF19, PHF21A, PHF6, PHGDH, PHIP, PHKA2, PHOSPHO1, PHTF1, PI4K2A, PI4KB, PICALM, PIGM, PIGS, PIK3AP1, PIK3C2B, PIK3CB, PIK3R1, PIK3R5, PIKFYVE, PIP4P2, PIP5K1A, PITX2, PIWIL4, PJA1, PKD2, PKP4, PLA2G12A, PLAT, PLBD2, PLCB4, PLD1, PLEKHA1, PLEKHA3, PLEKHA4, PLEKHM3, PLK4, PLOD2, PLPP3, PLPP4, PLPP6, PLPPR5, PLXDC1, PLXDC2, PLXNA2, PLXNB2, PLXNC1, PNP, PNPLA8, PNPT1, POGLUT2, POGLUT3, POLD1, POLK, POLR1G, POLR2B, POLR2G, POLR2J2, POLR3A, POLR3E, POLR3H, POM121L2, POMK, POP1, POP5, POR, POU3F2, POU4F1, PPA2, PPFIA2, PPIA, PPIAL4C, PPIF, PPIL1, PPIL6, PPM1D, PPM1K, PPM1L, PPP1R14C, PPP1R15A, PPP1R3B, PPP1R3E, PPP2R1A, PPP2R2C, PPP2R2D, PPP2R5E, PRCC, PRDM13, PRDM2, PRDM7, PRDX6, PREP, PRIM2, PRKAA1, PRKAB2, PRKACB, PRKAG2, PRKAR1A, PRKAR2B, PRKCA, PRKCE, PRKCG, PRMT5, PROC, PROCA1, PROK2, PROS1, PRR12, PRR14, PRR15, PRR19, PRRC1, PRRG4, PRRT2, PRRT3, PRSS12, PRSS16, PRSS27, PRTFDC1, PRTG, PRX, PSG5, PSIP1, PSMC6, PSMD14, PTDSS2, PTGFRN, PTGR3, PTGS2, PTMS, PTP4A2, PTPN13, PTPN9, PTPRD, PTRHD1, PVRIG, PXT1, PYROXD1, QPCT, QRFP, QRFPR, R3HCC1L, RAB1A, RAB5A, RABGAP1L, RACK1, RAD18, RAD51C, RADX, RALB, RALGAPB, RALYL, RANBP17, RAPGEF2, RARS1, RASA1, RASGEF1B, RASGRP3, RASSF3, RAVER2, RBFOX3, RBL1, RBM3, RBM34, RBM42, RBM45, RBMS1, RBMS3, RBPMS, RBSN, RC3H1, RCBTB1, RCL1, RCOR1, RDH11, RECQL4, REEP5, REPS1, RETREG1, RETREG2, RETSAT, REV1, REXO2, RFC3, RFC4, RFX1, RFX3, RFX5, RFXAP, RGL1, RGS12, RGS5, RHBDF2, RHBDL3, RHOBTB1, RIMBP3, RIMBP3B, RIMBP3C, RIMKLB, RIMS1, RIMS2, RIOK3, RIPK1, RIPOR1, RLN1, RMND1, RNASE4, RNASEL, RNF11, RNF115, RNF121, RNF13, RNF130, RNF139, RNF150, RNF213, RNF227, RNF40, RNF8, RNPC3, RO60, ROBO1, ROCK1, RPL10, RPL10L, RPL7, RPN1, RPRM, RPS29, RPS3, RPS6KB1, RRAGD, RREB1, RRM2B, RRS1, RSAD1, RSL1D1, RSPH3, RSPO2, RTKN, RTN2, RTN3, RUMY1, RUMY2, RUMY3, RUNDC3B, RYR2, SACK1A, SACM1L, SALL1, SAMD5, SAMHD1, SAT2, SAV1, SAXO2, SBNO1, SCAF11, SCAP, SCAPER, SCCPDH, SCPEP1, SCUBE3, SCYL2, SDC2, SDCBP, SDK1, SEC11C, SEC22A, SEC22B, SEC24A, SEC62, SEH1L, SELENOK, SELENON, SEMA4A, SENP1, SENP7, SEPHS1, SEPTIN1, SERAC1, SERBP1, SERGEF, SERINC1, SERINC5, SERP1, SERPINB1, SERPINB6, SERTAD2, SERTAD4, SESN1, SET, SETBP1, SETD9, SFXN2, SGCB, SGIP1, SGK1, SH3GL3, SH3GLB1, SH3RF3, SHC1, SHISA3, SHISA7, SHISAL1, SHISAL2B, SHOX2, SIAH2, SIGIRR, SIK2, SIPA1L2, SIRT2, SIX1, SIX5, SKIDA1, SLC10A7, SLC12A2, SLC15A4, SLC16A1, SLC16A10, SLC17A5, SLC17A7, SLC19A1, SLC20A1, SLC22A17, SLC22A23, SLC22A4, SLC25A32, SLC25A44, SLC25A45, SLC25A51, SLC25A53, SLC26A2, SLC27A5, SLC29A2, SLC2A12, SLC2A13, SLC2A8, SLC30A1, SLC30A10, SLC30A7, SLC33A1, SLC35A1, SLC35A2, SLC35A4, SLC35B4, SLC35D1, SLC35D4, SLC35E3, SLC35F1, SLC35F5, SLC36A1, SLC43A1, SLC44A5, SLC49A4, SLC50A1, SLC61A1, SLC6A6, SLC7A11, SLC8A2, SLC9A6, SLC9B2, SLCO4C1, SLK, SLMAP, SMAD2, SMAD3, SMAD7, SMAD9, SMARCA2, SMG1, SMG7, SMPD1, SMPDL3A, SMURF1, SNAI2, SNAP23, SNAP29, SNAP91, SNAPC1, SNCA, SNPH, SNRNP40, SNRNP48, SNRPD3, SNX12, SNX14, SNX16, SNX32, SNX7, SOCS1, SOCS2, SOCS5, SOD2, SORBS1, SOS1, SOX21, SOX4, SP1, SPACDR, SPAG4, SPAG9, SPAST, SPATA1, SPATA2L, SPATA31A5, SPATS2, SPCS1, SPINDOC, SPMIP3, SPOCK3, SPRED1, SPRED2, SPRY2, SPRYD7, SPSB4, SPTAN1, SPTSSB, SRGAP2B, SRGAP2C, SRSF12, SRXN1, SS18L2, SSBP2, ST20-MTHFS, ST6GALNAC5, ST8SIA2, ST8SIA4, STAMBPL1, STBD1, STC2, STK10, STK11, STK17A, STK38, STON2, STRAP, STX11, STX1A, STX4, STX8, STXBP1, STXBP3, STXBP5, STXBP5L, SUCO, SUGT1, SUOX, SUSD4, SYAP1, SYCP2L, SYDE2, SYN3, SYNCRIP, SYNE1, SYNGAP1, SYT1, SYT3, SYTL4, TAC1, TAF11, TAF13, TAF2, TAF4B, TAF5, TAGLN2, TAMALIN, TARS1, TASOR, TASOR2, TASP1, TBC1D10B, TBC1D2, TBC1D4, TBCC, TBPL1, TBR1, TBX18, TBX20, TBX3, TCAF1, TCEAL1, TCERG1, TCF3, TCF7L2, TCHH, TCP11L1, TCTN1, TDRKH, TEAD4, TENM4, TENT5A, TEP1, TET1, TET2, TFAP2A, TFAP4, TFDP2, TGDS, TGFB3, THAP2, THG1L, THTPA, TIAL1, TICRR, TIFAB, TIMM9, TINCR, TIPRL, TIRAP, TJP2, TK1, TLCD1, TLCD4-RWDD3, TLE3, TLE4, TLL1, TLR5, TM2D1, TM6SF1, TMCC2, TMCO6, TMED3, TMED5, TMED7-TICAM2, TMED8, TMEFF2, TMEM131, TMEM132B, TMEM135, TMEM14C, TMEM160, TMEM170B, TMEM178B, TMEM185B, TMEM191B, TMEM191C, TMEM200A, TMEM219, TMEM229A, TMEM232, TMEM237, TMEM242, TMEM39B, TMEM43, TMEM60, TMEM87B, TMEM9, TMPRSS5, TMSB15B, TMTC3, TMX1, TNFAIP1, TNFAIP8, TNFRSF1A, TNFSF9, TNIK, TNKS, TNPO3, TNS2, TOB1, TOGARAM1, TOM1L1, TOM1L2, TOMM40L, TOP2B, TOP6BL, TOR1AIP1, TOR3A, TP53I3, TP53INP2, TPD52L1, TPGS2, TPST1, TRA2A, TRADD, TRAF3IP2, TRAM1, TRAM1L1, TRAPPC1, TRAPPC13, TRAPPC9, TRARG1, TRIB1, TRIM11, TRIM2, TRIM24, TRIM45, TRIM71, TRIM74, TRIM8, TRIM9, TRIO, TRIT1, TRMT11, TRMT1L, TRMT5, TRPC1, TRPC3, TRPC4, TRPM4, TRPM6, TRPS1, TSC22D2, TSC22D3, TSC22D4, TSHZ2, TSLIG3A, TSLP, TSPAN12, TSPAN13, TTC14, TTC28, TTC38, TTC39B, TTC6, TTLL1, TTLL7, TUBA1C, TUBB4A, TUBG2, TUBGCP6, TUFT1, TULP4, TYK2, TZMP1, UACA, UAP1, UBE2D2, UBE2E2, UBE2V1, UBE4B, UBL3, UBTD2, UBXN7, UCP2, UFL1, UGT8, ULBP1, ULK4, UMAD1, UNC5C, UNCX, UPF3B, UPP1, UPP2, UQCC4, UQCRC2, USF1, USO1, USP13, USP18, USP2, USP24, USP33, USP36, USP47, UST, UTP18, UTRN, VANGL1, VAX2, VCAN, VCP, VEGFC, VEZT, VGLL3, VIPR1, VIPR2, VPS13C, VPS28, VSX2, VTN, VWDE, WASHC3, WASHC4, WBP1, WDFY2, WDFY3, WDR12, WDR20, WDR48, WDR55, WDR6, WNK1, WNK3, WNT10B, WNT9A, WTAP, XBP1, XPR1, XRCC2, XRCC4, XYLT2, YAF2, YARS1, YIF1A, YOD1, YPEL1, YWHAG, YWHAQ, ZBED1, ZBED11, ZBED8, ZBTB20, ZBTB32, ZBTB37, ZBTB41, ZBTB5, ZBTB6, ZBTB7C, ZBTB8B, ZC2HC1A, ZC3H11D, ZC3H13, ZC3H14, ZC3H15, ZC3H4, ZC3H8, ZC3HAV1, ZC4H2, ZDHHC13, ZFAND3, ZFAND5, ZFHX3, ZFHX4, ZFP69, ZFYVE16, ZHX1, ZIC3, ZKSCAN3, ZMAT3, ZMPSTE24, ZMYND8, ZNF107, ZNF14, ZNF148, ZNF19, ZNF24, ZNF263, ZNF264, ZNF286A, ZNF318, ZNF326, ZNF34, ZNF358, ZNF408, ZNF414, ZNF441, ZNF451, ZNF462, ZNF469, ZNF48, ZNF484, ZNF521, ZNF530, ZNF557, ZNF57, ZNF579, ZNF608, ZNF620, ZNF648, ZNF664, ZNF678, ZNF684, ZNF704, ZNF708, ZNF738, ZNF786, ZNF804A, ZNF827, ZNF862, ZNG1E, ZNG1F, ZNRF2, ZNRF3, ZNRF4, ZRSR2, ZSCAN12, ZSCAN16, ZSCAN23, ZSWIM5, ZUP1, ZYG11B
